Source: Rummagene, which extracts columns of genes from supplementary tables. Genes are given as human symbols even where the study used another organism, and not in the table's order.

Genes (9): ATP5PF F7 F3 F2 F9 F11 F8 F10 RLN2
Column: pone.0278513.s006.docx-0-Unnamed_0
Caption: Submitted filename: 2022-06 Reply to reviewers.docx  Click here for additional data file

Paper: PMC9910641
